Paper: PMC10963573
Gene lists read by software from the paper's tables and supplementary files (Rummagene). Names were converted to human gene symbols, whatever the organism studied; row order is not kept.

Column: 11523_2024_1044_MOESM1_ESM.pdf-0-gene
Genes (18): ABL1 AR ARAF ARID2 BAP1 BRAF ERBB3 GLI1 IDH1 KRAS LRP1B MSH6 MUTYH NRAS RANBP2 RET SMAD4 TP53
